Gene lists read by software from the paper's tables and supplementary files (Rummagene). Names were converted to human gene symbols, whatever the organism studied; row order is not kept.

Genes (102): SMIM5, EGR3, FOS, F2RL3, MAFF, MT1G, NXPH2, APOLD1, TNS4, HES1, HBA1, GALNT17, ATP6V1G3, SLC12A3, PVALB, TNNI1, RCAN1, DPP6, LHX4, ERLN, C11orf96, NR4A3, DUSP6, AVPI1, MTHFS, MT2A, MT1H, CD69, DDN, LDLR, CCN1, IL1B, MT1E, IER2, PTGS2, KLK1, KLF2, STRIT1, JUND, NR0B2, JUNB, DUSP5, HBA2, CEBPD, MT1F, ATF3, SHOC1, CRABP1, TRIM50, DUSP2, RGS1, CCL8, TNNC1, DUSP1, CHGB, RGS16, RBKS, FBN3, ATP6V0C, RASD1, DEFB1, CHP2, GADD45B, SIK1, ALB, RGS2, NR4A1, ERRFI1, CISH, ZNF165, MARCHF10, DMRT2, CYP2C8, SRARP, RHOV, DUSP8, CBARP, FMN2, IER3, EGR1, JUN, SLC28A2, GDF15, ZNF331, SPINK1, ITLN1, RHCG, KLF4, ZFP36, PER1, EGR2, CSRNP1, MT1X, RNF212B, PDK4, NR4A2, HBEGF, SLC25A25, SOCS3, EAF2, SERPINE1, BTG2
Column: JCMM-26-3364-s003.xlsx-LC2_1_P_0_05_Downregulted-ensembl_gene_id; JCMM-26-3364-s003.xlsx-LC2_1_P_0_05_Downregulted-external_gene_name
Caption: expression and 2852 genes with high expression with a false discovery rate <0.05 (Table **S1**)  Table S1  Click here for additional data file

Genes (306): TSPAN32, RARRES1, C16orf54, CDH11, NCAPG, XCR1, LYZ, CRLF1, PRDM8, SNX20, BASP1, PLEK, C6, ITGAL, ALDH1L2, SCARA5, SPN, SIGLEC1, CX3CR1, HHIP, NTM, KIF4A, LRRN3, CORO1A, SCN4B, TNFSF14, TAC1, MMP19, CD163L1, CCL21, HSD17B2, ATRNL1, DOCK2, GNAO1, CD96, LAIR1, AOAH, NCAM1, CTHRC1, CCDC80, CARD11, C7, SIGLEC7, TLR10, ABCC9, RASSF2, IL2RB, CYTH4, MGAM2, TPSAB1, MMP9, PIK3CG, C1QB, OAS3, CD33, GC, COL14A1, SNX15, WNT5A, SASH3, COL10A1, TIGIT, BIRC5, MZB1, TDO2, FCRL5, ABCA1, FCGR1A, LSP1, TPSB2, SP140, PTX3, ASF1B, EVI2B, CTSW, LY9, CENPF, CARMIL2, COL6A3, ARHGAP20, CYBB, HSH2D, TLR8, DDIT4L, CCL11, CHODL, EMILIN1, HSD17B6, RSPO3, PIK3R5, IL7R, C3AR1, LCK, ABCG1, PTPN22, BTK, MKI67, SRPX2, C1QC, SCIMP, TSHZ2, TMEM273, CCR2, CD200R1, GBP5, TMC8, PRKCB, CILP, IL12RB1, CD79A, RAC2, ADCY7, ANLN, FGA, FAIM2, SFRP2, OLFM1, IGSF6, VAV1, PLTP, REG1A, HSPB6, PRRX1, APOBEC3B, CD3E, CD1C, CAMK4, ACAP1, IKZF1, CFB, CCR4, POU2AF1, SLC37A2, A2M, PTPRC, ZAP70, LAMP3, NOD2, CCR7, CCNA2, LAMA2, SIT1, TTN, ADRA2A, CFHR1, FCMR, DKK3, NEFM, CCL19, TLR7, MEI1, PARP15, FAP, FCGR2B, C11orf21, CD27, LILRB4, EOMES, FAM78A, CD209, SLC17A7, LAX1, MPEG1, TNFSF15, IRF8, NCKAP1L, ITGA4, TNF, ITGAM, ADAMTS2, CD37, CD5, CD84, ISLR, CLMP, C1R, SMPD3, VASH2, ADAM12, SLAMF8, CD180, FGB, RUNX3, TREM2, ITK, CD163, RET, IL2RG, TF, IFI44L, KIF20A, ZNF831, SLC1A3, MS4A1, LILRA1, SERPINB7, SMOC2, SLAMF7, CPA3, CD53, GAL3ST4, BCL11A, CD3D, COLEC12, MMP2, CD2, TNC, ABCA8, KIF21B, GUCY1A2, C3, CD38, SLAMF6, TOP2A, BUB1, ALOX5, SIGLEC10, CFD, LPAR1, SIGLEC9, PODN, GAPT, LCP1, CCR5, LILRB5, PAMR1, P2RX7, FMOD, CAPN6, MS4A6A, PLD4, NFAM1, CD28, DTL, CNNM1, CD86, CADM3, FCN1, C1S, CD1E, C1QA, SAMHD1, CD4, SELPLG, VSIG4, PLAC8, LRRK1, HGF, TMEM119, SVEP1, B3GALT5, POU2F2, RSKR, FGD2, TLR6, PDGFRA, MEGF11, ACKR1, MYO1G, CLEC10A, ALX1, FPR3, SELL, CBLN4, ASIC1, PARVG, ADGRD1, MARCHF1, CXCL6, JAML, ARHGAP30, SLA2, EBI3, CXCR3, PCDH18, OAS2, GPR34, FBLN1, POSTN, CXCR6, MOXD1, CAMK1G, LTF, HTR2B, CP, ITGBL1, CD3G, LILRB1, SFRP4, VCAN, RRM2, IDO1, IRF4, LUM, KCNJ8, OASL, CD6, GRIN2A, ST8SIA1, TESPA1, CD8A, GFRA1, IQGAP3, COL3A1, GRAP2, ITGAX
Column: JCMM-26-3364-s003.xlsx-LC2_1_P_0_05_Upregulated-ensembl_gene_id
Caption: expression and 2852 genes with high expression with a false discovery rate <0.05 (Table **S1**)  Table S1  Click here for additional data file

Genes (307): TTN, SELPLG, FCN1, BASP1, NOD2, ZAP70, CD2, CCR5, ATRNL1, BIRC5, NCAM1, PAMR1, TLR7, TREM2, CD180, SFRP2, EBI3, PLTP, GAPT, ASIC1, AOAH, VCAN, WNT5A, SIGLEC7, LILRB5, COL3A1, ASF1B, C3AR1, CCNA2, CD1E, ARHGAP20, SLC37A2, IL2RG, SNX20, LILRA1, CD3G, SMPD3, SLAMF8, C1S, VAV1, GNAO1, CENPF, HTR2B, FGA, CP, ABCA1, MYO1G, CD5, CD1C, TPSAB1, CYTH4, SAMHD1, CCL21, IFI44L, FPR3, BUB1, IDO1, SELL, CCL19, CD163L1, CHODL, SMOC2, CBLN4, POSTN, P2RX7, TLR8, SLC1A3, PRRX1, PODN, LAIR1, SIGLEC10, GBP5, HGF, CCR2, GC, OLFM1, CCDC80, CFB, KIF20A, EMILIN1, CFD, OAS2, LILRB4, CD209, HSH2D, PRKCB, PARVG, ZNF831, MMP2, CLEC10A, ISLR, MARCHF1, ITK, CD53, CADM3, TLR6, CORO1A, IQGAP3, MPEG1, TIGIT, ITGAM, HSPB6, KIF4A, PRDM8, TOP2A, ARHGAP30, LUM, ALDH1L2, ITGAL, PIK3R5, VSIG4, LAX1, ITGBL1, OASL, TSHZ2, SCIMP, MOXD1, COL6A3, FAM78A, FCRL5, ALX1, ABCG1, NCAPG, CDH11, FGD2, ADRA2A, DTL, NCKAP1L, ITGAX, CD79A, CD8A, APOBEC3B, ABCA8, TMEM119, IKZF1, RRM2, CD86, TSPAN32, CD96, CD200R1, CILP, CD6, COLEC12, SCARA5, NEFM, TF, RASSF2, HSD17B6, ST8SIA1, TNFSF14, ITGA4, CD28, PLAC8, SIGLEC1, KIF21B, CD84, TDO2, PDGFRA, CAMK4, FAIM2, ALOX5, CNNM1, ADAM12, MMP19, JAML, PARP15, TNF, CX3CR1, MGAM2, FCGR1A, LTF, MS4A1, POU2F2, HSD17B2, RET, NTM, IL2RB, LPAR1, TPSB2, C1QC, CD4, HHIP, C1QB, CFHR1, MEI1, BCL11A, ADCY7, CD27, CD163, CARD11, C11orf21, COL14A1, ACAP1, FGB, ABCC9, SCN4B, IRF8, RUNX3, TNC, MMP9, CXCL6, FMOD, TLR10, CCL11, FCGR2C, GRAP2, ADAMTS2, CRLF1, SLAMF7, SIGLEC9, CAPN6, SLAMF6, LCP1, DDIT4L, TMC8, SASH3, GFRA1, SPN, RSKR, CARMIL2, IL7R, C3, SP140, CD38, B3GALT5, PTPRC, C7, DOCK2, EOMES, EVI2B, FCMR, LCK, IRF4, RSPO3, XCR1, C1QA, PLD4, SFRP4, IGSF6, RARRES1, CCR7, SNX15, TESPA1, FAP, TNFSF15, KCNJ8, MS4A6A, GRIN2A, TMEM273, GPR34, CXCR6, LAMA2, POU2AF1, ADGRD1, CLMP, CD33, SVEP1, LRRN3, GUCY1A2, CYBB, CD37, CXCR3, CCR4, OAS3, PCDH18, REG1A, LAMP3, TAC1, CTHRC1, SIT1, NFAM1, SLA2, IL12RB1, LYZ, LSP1, LILRB1, PIK3CG, C6, C1R, SLC17A7, ACKR1, VASH2, MKI67, ANLN, A2M, MZB1, CPA3, SERPINB7, COL10A1, LRRK1, DKK3, FCGR2B, CTSW, MEGF11, PLEK, PTPN22, GAL3ST4, CD3D, RAC2, CD3E, FBLN1, PTX3, C16orf54, SRPX2, LY9, CAMK1G, BTK
Column: JCMM-26-3364-s003.xlsx-LC2_1_P_0_05_Upregulated-external_gene_name
Caption: expression and 2852 genes with high expression with a false discovery rate <0.05 (Table **S1**)  Table S1  Click here for additional data file

Paper: PMC9189340
